Source: Rummagene, which extracts columns of genes from supplementary tables. Genes are given as human symbols even where the study used another organism, and not in the table's order.

Genes (97): ABCC4, ACACA, AGPAT3, AHI1, ARID4A, ARMC2, AS3MT, ATP13A1, BCAP31, BIRC2, BLNK, BRWD1, BRWD3, C2CD2, CARM1, CCT3, CDCA5, CDK7, CLMP, CNOT6L, CNPY3, CREBL2, CSF3R, DGCR8, DMXL2, DOCK1, DUSP22, EFEMP2, EXOC3, FADS2, FBXL13, GPN1, GSK3B, GTF2I, HYCC1, IP6K2, ITFG2, ITGB6, JUNB, KEAP1, KIF2A, KLHL20, LRP6, MAPKBP1, MET, METTL5, MIB1, MSI2, NFATC1, NOX4, PACS1, PANX2, PARP4, PREX1, PTGES3, RAN, RASA1, RBM26, RBM4, RDH11, RERE, RIPOR1, RNF213, RPL23A, RRP15, SCN8A, SLC25A26, SMAD7, SMARCC1, SMARCC2, SMG5, SMURF2, SND1, SNRPN, STIM1, TAF15, TAMM41, THEMIS2, TMEM39A, TMTC1, TSLIG3A, UBA1, UBA7, UBAP2, UBE2O, UBR5, USP34, VAT1L, VPS18, YLPM1, ZBTB16, ZC3H7A, ZC3HC1, ZDHHC4, ZMYM2, ZNF470, ZNF573
Column: 12915_2026_2666_MOESM3_ESM.xlsx-Figure_3I-Host_gene

Genes (802): AAGAB, AARS1, ABCA1, ABCA12, ABCA3, ABCB10, ABCC2, ABCC6, ABCG1, ABHD17C, ABL1, ACADSB, ACER3, ACOT13, ACOX1, ACTA1, ACTL7B, ACVR2B, ADAMTS2, ADHFE1, AK5, AK6, AKAP3, AKR1C4, ALDH8A1, ALOX15B, ALPK1, AMBP, ANAPC15, ANGPTL3, ANKRD18B, ANKRD30B, ANKRD40, ANXA3, AOPEP, AP2B1, APLP2, APP, APPL2, ARHGAP40, ARL1, ARPP21, ASB2, ASB7, ATAD5, ATP5MC3, ATP5MJ, ATP6V1G1, ATP6V1G2, ATP7B, ATRNL1, ATXN1, AUNIP, AURKA, B3GALT6, BAMBI, BBIP1, BCKDHB, BCO1, BEST4, BEX4, BFSP1, BIN3, BLOC1S4, BMP4, BMP5, BMPR2, BOLL, BPIFB3, BRIP1, BTN3A1, C11orf24, C12orf42, C17orf58, C1QTNF12, C1orf115, C22orf31, C2CD4C, C2orf80, C3orf70, C4orf54, C9orf85, CA2, CACNG6, CACNG8, CALHM3, CALML5, CAMP, CAPN9, CASK, CASP1, CBFB, CBR3, CBX6, CCDC146, CCDC181, CCDC38, CCDC47, CCSER1, CD58, CDC42SE1, CDH1, CDH5, CDIN1, CDK17, CDK7, CDKN2B, CEACAM3, CEACAM5, CEACAM6, CEACAM8, CERKL, CERS3, CFAP184, CFAP251, CFAP263, CFAP276, CFAP418, CFAP70, CFAP77, CFHR3, CGNL1, CHD5, CHD6, CHDH, CHKB, CHPT1, CLCA2, CLCN3, CLEC14A, CLEC4E, CLEC7A, CLGN, CLIC2, CMTM4, CMTR2, CNOT1, COIL, COL4A4, COPS6, COX7A2L, CPD, CPLX1, CPLX4, CREBL2, CRMP1, CRY1, CSE1L, CSMD3, CSNK1A1L, CSTA, CTCF, CXCL17, CXCR4, CXXC4, CYBA, CYP2A13, CYP3A43, CYP3A5, CYP3A7-CYP3A51P, DACH1, DAND5, DBF4, DCAF12, DCAF7, DCTN6, DEF6, DEFA6, DEFB112, DEFB113, DEXI, DHH, DHX38, DIO2, DLL1, DNAAF1, DNAJC15, DNAJC22, DNAL4, DNALI1, DNASE2, DOCK11, DOCK5, DRAM1, DRC9, DRD4, DRICH1, E2F5, EAF2, EBAG9, ECSIT, EDARADD, EEF2K, EHHADH, EIF3A, ELMOD1, ELMOD2, EMP1, EN1, ENPEP, EPB41L3, EPHA7, EPM2A, EPM2AIP1, ERGIC2, ERP29, ERVV-1, ESCO2, ETNK1, EZHIP, EZR, FAM110D, FAM149A, FAM169A, FAM185A, FAM234B, FAM241A, FAM3B, FAT3, FBP1, FBXO21, FBXO32, FBXW4, FCGR2A, FCMR, FDCSP, FDX2, FEM1C, FGF13, FGFBP1, FGFR1OP2, FGFR4, FIBIN, FILIP1L, FLT3, FLYWCH2, FMOD, FNIP2, FOXN3, FRAT1, FSIP2, FST, FTCD, FXYD6-FXYD2, GABRA2, GABRD, GABRE, GALM, GALNT12, GALNT7, GBA1, GBP7, GCN1, GCNT1, GCSAML, GDAP1, GDF15, GDNF, GDPD1, GFOD2, GGT1, GGTLC1, GHITM, GHRL, GINS2, GJC3, GLB1L2, GLB1L3, GLRA3, GNG14, GNPTAB, GORASP2, GPR61, GPRC5C, GRK3, GSAP, GSTA3, GSTA5, GSTO2, GUSB, H1-10, H1-2, H1-6, H2AC15, H2AC21, H2AC4, H2AJ, H2BC21, H2BC26, H2BC9, H2BW1, H3-3B, H3-5, H3C10, H3C12, H3C2, H3C3, H3C8, H4C16, H4C7, HAL, HAS2, HAVCR1, HCAR1, HDGFL1, HEBP1, HELZ, HENMT1, HKDC1, HLA-G, HMGCS2, HMGN5, HMX2, HOXC12, HPSE2, HS3ST1, HS3ST5, HS3ST6, HS6ST1, HSD17B1, HSD17B2, HSD3B1, HSP90AA1, HSPB3, HTR1D, HTR1E, HYPK, IFNG, IFNGR1, IFT46, IFT54, IGF2BP1, IGFBPL1, IGSF6, IKBKE, IL10RB, IL20RA, IL36B, IQCN, ISOC1, ITGA4, ITGB1BP2, ITIH2, ITIH6, ITPR2, IZUMO2, IZUMO3, JAG1, KBTBD11, KCND2, KCNMB4, KIF25, KIF27, KIF9, KISS1R, KLF15, KLHDC8B, KLRC4, KNDC1, KRAS, KREMEN1, KRT10, KRT32, KRTAP13-3, KRTAP2-1, KRTAP21-2, KRTAP21-3, L3MBTL3, LAMB1, LAMC3, LANCL3, LARGE1, LBH, LCN12, LCOR, LCP1, LGR4, LHX1, LIAT1, LIMS2, LINS1, LIPG, LIPJ, LMNA, LMO3, LNX2, LONRF2, LOXL2, LRBA, LRP2, LRRC17, LRRC23, LRRC27, LRRC46, LRRC75B, LRRC9, LRRCC1, LRRK2, LSM8, LSMEM1, LTF, LUC7L, LUC7L3, LURAP1L, LY6G5C, LYSMD1, LYZ, MAGEB2, MAP2K4, MAP2K6, MAP6, MAP9, MCPH1, MCTS1, MDM2, ME2, MED11, MEGF9, MESP1, METAP2, MFAP5, MGAT5, MGMT, MIA2, MIPEP, MMP25, MRFAP1, MROH2B, MRPL34, MRPL42, MRPS12, MRPS21, MRPS35, MSI2, MSS51, MT-ND4, MTUS2, MX2, MXRA5, MYBPC1, MYH8, MYL6B, MYO9B, MYRIP, MZB1, N4BP2, NALF2, NAP1L2, NCF2, NCR1, NDUFA10, NDUFAF2, NEB, NELFA, NEMF, NES, NEURL1B, NFE2L1, NID2, NKAIN2, NKX2-1, NOL3, NOL8, NOP14, NPFFR2, NPNT, NR2C1, NRXN3, NSMCE3, NTF4, NTS, NUP58, NYAP2, OAS3, ONECUT2, OPTN, OR10AG1, OR2A42, OR2B6, OR4A15, OR4C11, OR4D10, OR4Q3, OR51B5, OR52B6, OR5V1, ORAI1, OSBPL2, OTOP2, OTUB2, P2RY1, PABPC3, PAFAH1B3, PALD1, PCDH11Y, PCDH17, PCDH7, PCDHA4, PCDHA5, PCED1B, PCMTD1, PCSK6, PDCD1, PDCD4, PDE11A, PDE8A, PDPK1, PDSS2, PDXK, PDZD8, PGAM2, PGAP4, PGM2L1, PGS1, PHF8, PHGR1, PIGH, PIP5K1B, PKDREJ, PKIA, PKN2, PLA1A, PLA2G12A, PLA2G15, PLCE1, PLEKHF1, PLEKHF2, PLXNA2, PLXNB1, PNLIPRP1, PNMA2, PNPO, POLG2, POLN, POLR3C, POLR3D, PPIL6, PPP4R4, PRAF2, PRDM12, PRDX3, PRKAG2, PRKG1, PROZ, PRPH, PRR18, PRRX1, PSCA, PSMD12, PSORS1C1, PTGER2, PTGFR, PTK2, PTPRQ, PXDN, PXMP2, PXN, PYCR3, PYDC5, QRFP, RAB33A, RAB33B, RAD21L1, RAD51B, RAET1L, RALB, RAMP1, RARRES1, RASGRF1, RASSF2, RASSF9, RBBP6, RBP1, RBPJL, RELN, RESF1, RGS3, RHOH, RIIAD1, RIMKLA, RLN3, RND3, RNF10, RNF4, RNF43, RNF6, RORC, RPL11, RPL22L1, RPL39L, RPLP1, RSPO3, RTL1, SALL2, SALL4, SAR1A, SASH1, SAXO5, SCAMP5, SCARA3, SCARF1, SCG2, SCGB1D4, SCGB2A2, SCYL2, SDF4, SELENOK, SEMA3A, SENP6, SEPTIN4, SERPINB9, SERPINF2, SERTM1, SESN2, SF3B3, SF3B4, SFMBT2, SFRP2, SFTPA2, SFXN2, SGCZ, SH3BGRL, SH3BGRL2, SHROOM2, SIAE, SIGLEC5, SIRAL1, SLAMF7, SLC12A2, SLC16A14, SLC16A5, SLC24A5, SLC25A52, SLC26A5, SLC2A10, SLC35D2, SLC3A1, SLC4A10, SLC7A8, SLIT1, SMIM28, SMURF2, SNCG, SNRNP35, SNTN, SNX1, SOAT2, SOCS3, SOX2, SOX21, SPART, SPATA13, SPATA9, SPATS2, SPP1, SPR, SPRING1, SRI, SRSF9, ST3GAL5, ST6GALNAC2, STAC, STK38L, STOML1, STS, STXBP4, SUDS3, SULF2, SULT1E1, SYNGR2, SYNJ2, SYNPO, SYT15, SYTL4, TAAR2, TACR2, TADA2B, TAF5L, TAFA4, TARS3, TAS2R14, TAT, TAX1BP3, TBC1D15, TBC1D9, TCF7L1, TCN1, TCTN1, TDP1, TEC, TENT5B, TERF2IP, TESC, TEX2, TEX36, TFAP2B, TFF1, TFF3, THOC6, THPO, THRA, THSD4, TICAM1, TIMP3, TKTL1, TLE3, TLNRD1, TM4SF19, TM7SF3, TM9SF3, TMCC3, TMCO5A, TMEM116, TMEM128, TMEM144, TMEM150C, TMEM191C, TMEM208, TMEM263, TMEM268, TMEM33, TMEM35A, TMEM52B, TMEM74B, TMEM86A, TMEM8B, TNFSF15, TNKS2, TOB1, TOP1MT, TOPORS, TOX3, TPGS2, TPSG1, TRAF3IP3, TRHDE, TRIM35, TRIM36, TSHB, TSPAN12, TSPAN19, TSPAN8, TSPYL4, TSPYL5, UBAP2, UBE2K, UBE2N, UBE2O, UBL3, UBTF, UGCG, UGT2B10, UGT2B15, UGT2B4, UGT3A2, ULBP2, ULBP3, UNCX, UNK, USP12, USP27X, VEZT, VMP1, VN1R4, VPS13C, VSIG10, VSIG2, VSTM2A, WDSUB1, WFS1, WNT2B, WNT7A, WNT9A, WRAP53, WRN, WSCD2, XAGE2, XCL1, ZBTB21, ZC3H14, ZCCHC8, ZEB2, ZFYVE28, ZKSCAN2, ZNF200, ZNF22, ZNF280A, ZNF281, ZNF354C, ZNF516, ZNF518A, ZNF518B, ZNF532, ZNF555, ZNF558, ZNF560, ZNF620, ZNF736, ZNF783, ZNF814, ZNF829, ZXDA
Column: 12915_2026_2666_MOESM3_ESM.xlsx-Figure_3J-GeneSymbol

Genes (61): ABCC4, ACVR2A, AGPAT3, ALDH1L1, ARID4A, AS3MT, ATP5MC1, BLNK, CCT3, CNOT6L, CNPY3, CPEB4, CSF3R, DGCR8, EFEMP2, EPHA3, ERGIC3, EXOC3, FADS2, FARP1, GLIS2, GTF2I, HIBADH, HYCC1, IP6K2, ITFG2, ITGB6, KIF2A, LRP6, MAP3K4, MSI2, NFATC1, NIPSNAP3B, PACS1, PANX2, PREX1, PTK2, RDH11, RIPOR1, RNF217, RPL23A, RRP15, SCN8A, SLC10A7, SMARCC1, SND1, STAM, TAF15, TMEM39A, TSLIG3A, UBA1, UBE2O, VAT1L, YLPM1, ZBTB16, ZC3H7A, ZC3HC1, ZDHHC4, ZNF512, ZNF516, ZNF573
Column: 12915_2026_2666_MOESM3_ESM.xlsx-Figure_3L-Host_gene

Genes (145): AASDH, ABCC1, ABL1, ACP6, ACVR2A, ADAM22, ADAMTS6, AGAP1, AHCY, AHNAK2, AMBRA1, ANTXR1, APRT, ARF3, ARHGEF10L, ATF6, ATP2A3, ATP9B, ATXN10, B3GLCT, BANP, BCAR3, BRF2, CAP1, CCND1, CFD, CHD9, CNN2, COMT, CPAP, CRY1, CSNK1G1, CST3, CTDP1, CUX2, CWF19L1, DDX50, DIDO1, DNMBP, DUS2, DUSP3, EIF3I, EIF4A2, EIF4A3, EIF6, EPHX2, EVC2, FAM107B, FOXO1, GFPT1, GIT2, GNG5, GSE1, GSK3B, H1-2, HABP4, HACE1, HEATR5A, HSPG2, IFNLR1, IRAK1BP1, ITFG2, ITGAV, KIAA1586, KLF6, L3MBTL4, LMNB1, MAML3, MAN2B2, METTL15, MFSD12, MSH3, MTHFD1, MYL6, MYO9B, NBAS, NDUFA10, NEURL4, NFATC1, NFIC, NSMCE4A, NUDC, NUP107, NUP98, OBSCN, OSBPL9, PALD1, PCNX2, PCSK5, PDPN, PDSS1, PDXK, PGS1, PHAF1, PHGDH, PHRF1, PIGB, PITRM1, PLEC, PLEKHB2, PLXND1, POLR2A, PRR13, PTBP1, PTK2, PTPRF, QRICH1, RAB11FIP5, RAB5IF, RAD23B, RASD2, RERE, RNF111, RNF167, RPS3, RTN4IP1, SARAF, SATB2, SENP6, SERPINE2, SESN2, SH3D19, SHROOM2, SKI, SLC25A44, SLC49A4, SP140L, TAF15, TMEM165, TMSB4X, TMX1, TULP4, UBA52, VIRMA, VPS13A, VWA8, YTHDF2, ZBTB49, ZC3HC1, ZFAND3, ZFR, ZNF423, ZNF512, ZNF536, ZNF778
Column: 12915_2026_2666_MOESM3_ESM.xlsx-Figure_4B-Host_gene

Genes (121): AASDH, ABCC1, ABL1, ACVR2A, ADAM22, AGAP1, AGPAT3, AHCY, AMBRA1, ANTXR1, APRT, ARHGEF10L, ATF6, ATP2A3, ATP9B, ATXN10, B3GLCT, BCAR3, CAP1, CCND1, CFD, CNN2, CNOT6L, COMT, CPAP, CPEB4, CSNK1G1, CSPP1, CUX2, DDX50, DNMBP, EIF3I, EIF4A2, EIF4A3, EIF6, EPHX2, EVC2, FAM107B, FBLIM1, GFPT1, GIT2, GLIS2, H1-2, HABP4, HACE1, HEATR5A, HYCC1, IARS1, IFNLR1, INO80D, IRAK1BP1, ITGAV, KIAA1586, L3MBTL4, LMNB1, LRP6, MAML3, MAN2B2, MEIS3, METTL15, MFSD12, NDUFA10, NFATC1, NRIP1, NSMCE4A, NUP98, OBSCN, PALD1, PCNX2, PDIA3, PDPN, PDSS1, PDXDC1, PDXK, PGAP3, PGS1, PHAF1, PHGDH, PHRF1, PIGB, PLXND1, POLR2A, PRR13, PTBP1, PTK2, PTPRF, RAB5IF, RAD23B, RASD2, REPIN1, RERE, RNF111, RNF167, RTN4IP1, SARAF, SATB2, SCAP, SESN2, SH3D19, SLC10A7, SLC1A4, SLC49A4, SMARCC1, SMURF1, TAF15, TMEM39A, UBA1, UBA52, VIRMA, VPS13A, VWA8, YTHDF2, ZBTB49, ZFAND3, ZFR, ZNF512, ZNF536, ZNF573, ZNF609, ZNF778, ZNF787
Column: 12915_2026_2666_MOESM3_ESM.xlsx-Figure_S4A-Host_gene

Genes (91): ABCC4, ACACA, AGPAT3, AHI1, ARID4A, ARMC2, AS3MT, ATP13A1, BCAP31, BLNK, BRWD1, BRWD3, C2CD2, CARM1, CCT3, CDCA5, CDK7, CLMP, CNOT6L, CNPY3, CREBL2, CSF3R, DGCR8, DMXL2, DOCK1, DUSP22, EFEMP2, EXOC3, FADS2, FBXL13, GPN1, GSK3B, GTF2I, HYCC1, IP6K2, ITFG2, ITGB6, KEAP1, KIF2A, KLHL20, LRP6, MAPKBP1, MET, METTL5, MIB1, MSI2, NFATC1, NOX4, PACS1, PANX2, PARP4, PREX1, RAN, RASA1, RBM26, RBM4, RDH11, RERE, RPL23A, RRP15, SCN8A, SLC25A26, SMAD7, SMARCC1, SMARCC2, SMG5, SMURF2, SND1, STIM1, TAF15, TAMM41, THEMIS2, TMEM39A, TMTC1, TSLIG3A, UBA1, UBA7, UBAP2, UBE2O, UBR5, USP34, VAT1L, VPS18, YLPM1, ZBTB16, ZC3H7A, ZC3HC1, ZDHHC4, ZMYM2, ZNF470, ZNF573
Column: 12915_2026_2666_MOESM3_ESM.xlsx-Figure_S4E-GeneSymbol

Genes (84): ABCC4, ACACA, ACP6, ADAMTS6, AHI1, AHNAK2, ANAPC7, ARAP1, ARID4A, AS3MT, ATP2A2, BCLAF1, BIRC2, BRWD3, C2CD2, CARM1, CHAF1A, CNPY3, CWF19L1, DGCR8, DMXL2, DOCK1, DUSP22, FADS2, GABRE, GTF2I, HIBADH, IP6K2, ITFG2, JUNB, KEAP1, KIF2A, KLHL20, KRT19, MAPKBP1, MSI2, MYH9, NDE1, NEURL4, NOX4, NUP107, OMA1, OXNAD1, PACS1, PAK1, PANX2, PARP4, PHEX, PINK1, PPWD1, PRRC2B, RAN, RASA1, RBM26, RBM4, RERE, REV1, RHBDD1, RIPOR1, RPL23A, SCN8A, SKI, SMARCC1, SMARCC2, SMURF2, SNRPN, TADA2A, TAMM41, TATDN3, TMEM165, TMSB4X, TRAM2, TULP4, UBAP2, UBE2O, UBR5, VAT1L, VIRMA, VPS18, ZBTB16, ZC3H7A, ZC3HC1, ZDHHC4, ZNF470
Column: 12915_2026_2666_MOESM3_ESM.xlsx-Figure_5E-Unnamed_2

Genes (56): ABCC4, ACACA, ACOT7, ACP6, ADAMTS6, ATP2A2, BCLAF1, BIRC2, BRWD3, C2CD2, CNPY3, CWF19L1, DCBLD2, DGCR8, DMXL2, DOCK1, DUSP22, GSK3B, GTF2I, HIBADH, IP6K2, ITFG2, JUNB, KIF2A, KRT19, LSM14A, MSI2, NEURL4, NOX4, NUP107, OMA1, PAK1, PANX2, PHEX, PINK1, PLEC, PLEKHG4B, RBM4, REV1, RPL23A, SKI, SMARCC1, SNRPN, SPI1, TMEM165, TMEM245, TMSB4X, TULP4, UBR5, VAT1L, VIRMA, ZBTB16, ZC3H7A, ZC3HC1, ZDHHC4, ZNF470
Column: 12915_2026_2666_MOESM3_ESM.xlsx-Figure_5F-Unnamed_2

Genes (20): ARMC2, CCT3, CLASP1, CLMP, CREBL2, DNAJC11, EFEMP2, FAM13B, ITGB6, KATNAL1, MSI2, MYCBP2, NIPA1, RASA1, ROR2, SAMD3, STIM1, TAMM41, UBE2O, ZNF154
Column: 12915_2026_2666_MOESM3_ESM.xlsx-Figure_5F-Unnamed_9

Genes (7): FAM13B, HYCC1, KATNAL1, MYCBP2, RBM27, ROR2, ZNF154
Column: 12915_2026_2666_MOESM3_ESM.xlsx-Figure_5G-Unnamed_9

Genes (8): ASPH, CPEB4, PGAP3, PTK2, RNF216, STT3A, VIRMA, ZNF142
Column: 12915_2026_2666_MOESM3_ESM.xlsx-Figure_S5G-Host_gene

Paper: PMC13632408 (part 2 of 2)
